Paper: PMC13225680
Source: Rummagene, which extracts columns of genes from supplementary tables. Genes are given as human symbols even where the study used another organism, and not in the table's order.

Column: v1.xml-Table_2-Gene_Name
Genes (66): AKR1A1 APOB C1QTNF1 C4B C4BPB CNDP1 COCH CST4 CYBA DCTN5 DKK4 DMBT1 ENPP4 ERAP2 F13A1 FAM3B FCN3 FMOD FSTL1 GALNT1 GSTT2 HFE HNRNPF HNRNPLL HP HYI IGFBP1 LBP LRPAP1 MMP7 MPO MT2A MUC7 NME1 NUP58 PGLYRP1 PIP PML PSCA PSMA1 PSMA3 PSMA4 PSMA6 PSMB1 PSMB3 PSMB4 PSMB6 PSMC4 PTPRC PYGB RAB1B RNASE3 RNF31 RPL35A RPS20 SCGB2A1 SCGB2A2 SERPINA5 SERPINB5 SERPINF1 SRSF10 TCN2 TFG TMED1 TUBA1B UGGT1
